Paper: PMC10869987
Source: Rummagene, which extracts columns of genes from supplementary tables. Genes are given as human symbols even where the study used another organism, and not in the table's order.

Column: jcav15p1701s1.pdf-1-Gene_markers
Genes (31): B3GAT1, CCL2, CCR7, CD14, CD163, CD19, CD2, CD209, CD33, CD3D, CD3E, CD68, CD7, CD79A, CD86, CD8A, CD8B, EFEMP2, IL10, IL2RA, IRF5, KIR2DL1, KIR2DL3, KIR2DL4, KIR3DL1, KIR3DL2, KIR3DL3, MRC1, MS4A1, MS4A4A, VSIG4

Column: jcav15p1701s1.pdf-2-CD7
Genes (34): BCL6, CCR1, CCR4, CCR5, CCR6, CCR8, CTLA4, CXCR3, CXCR5, FOXP3, GATA3, HAVCR1, HLA-DPA1, HLA-DPB1, HLA-DQB1, HLA-DRA, ICOS, IL12RB1, IL13, IL17A, IL21, IL21R, IL23R, IL7R, KIR2DS4, LAG3, NT5E, STAT1, STAT3, STAT4, STAT5A, STAT5B, STAT6, THBD
